Paper: PMC5990648
Gene lists read by software from the paper's tables and supplementary files (Rummagene). Names were converted to human gene symbols, whatever the organism studied; row order is not kept.

Column: rsob-8-180017.nxml--protein_name
Caption: proteins play significant roles in glucose and lipid metabolism, immunoregulation and many human diseases (**table 2**)  Mammalian ABHD superfamily members. The data regarding the number of exons were obtained from BioGPS, and the data regarding the relatively high expression in normal human tissues were primarily obtained from the BioGPS portal and the reported referencesABHD1ABHD2ABHD3ABHD4ABHD5ABHD6ABHD7ABHD8ABHD9ABHD10ABHD11ABHD12ABHD12BABHD13ABHD14AABHD14BABHD15ABHD16AABHD16BABHD17AABHD17BABHD17CABHD18
Genes (23): ABHD1, ABHD10, ABHD11, ABHD12, ABHD12B, ABHD13, ABHD14A, ABHD14B, ABHD15, ABHD16A, ABHD16B, ABHD17A, ABHD17B, ABHD17C, ABHD18, ABHD2, ABHD3, ABHD4, ABHD5, ABHD6, ABHD8, EPHX3, EPHX4
